Paper: PMC9973313
Source: Rummagene, which extracts columns of genes from supplementary tables. Genes are given as human symbols even where the study used another organism, and not in the table's order.

Column: mbio.03114-22-s0005.docx-0-ID
Genes (86): TMEM165 CELSR2 ZBTB7A ADAM21 INTS12 BCR EMSY GRIN2D SOCS3 TMTC4 SLC39A10 ATP8B3 RPL17 STRA6 SKIDA1 LRP6 AFF3 UTRN RHO STT3B RINT1 RWDD2A RAN ACVR1 LRRC3B MAP4K4 DVL3 MET AMH IGFBP6 ST8SIA1 HACD3 BLOC1S3 SIRAL1 EFCAB7 FAT4 LYPD4 PPP4R3B NOL4 TMED2 DDX4 BRSK1 SPG21 GNA13 FABP5 MINK1 COG4 NIFK PSMG4 NANP BTD ARID1B STT3A CRYBG3 KANSL2 CCNT1 TMEM242 PRSS55 FASN ZNF281 SDHAF3 UBR7 ACTR6 LRP5 ZFP1 TIGIT DNAI4 C1QBP OSTC LTC4S NIBAN2 FAM120B MLLT10 RTKN SUFU RNASE4 ST8SIA4 UFC1 GAB1 DIS3 ALCAM ZEB1 CCDC30 CCT3 MBNL1 GINM1
